Paper: PMC9878113
Gene lists read by software from the paper's tables and supplementary files (Rummagene). Names were converted to human gene symbols, whatever the organism studied; row order is not kept.

Column: Table_1.DOCX-2-Lower_miRNA_and_higher_mRNA_expression_level_1
Caption: 38 miRNAs were selected from the TGA (TGA-RV and TGA-LV)/controls, TGA-RV/TGA-LV, and TGA-RV/controls comparisons (**Supplementary Table 1**)  Click here for additional data file
Genes (32): AAK1 ACP3 BRD4 CD248 DNM3 EPB41 ERVMER34-1 FNBP1L FOXO3 GCNT1 GSPT1 HSPA5 MPP1 MRPS24 NAT9 PIP4K2A PSMB5 PSTPIP2 PTPDC1 PTPRF SESN3 SIVA1 SLC2A4RG SLC6A4 SNCA SRXN1 TAL1 TRIM58 TTC7B UBE2H VCL YOD1

Column: Table_1.DOCX-4-mRNA
Caption: 38 miRNAs were selected from the TGA (TGA-RV and TGA-LV)/controls, TGA-RV/TGA-LV, and TGA-RV/controls comparisons (**Supplementary Table 1**)  Click here for additional data file
Genes (122): ABHD14A ABHD14B ADIPOR1 AGMAT AIDA ALAS2 ATAD3A ATAD3B BAG6 BCAS4 BCL2L1 BIRC2 BNIP3 BNIP3L BOP1 BRD4 C1orf198 CCT3 CD248 CD40LG CFAP298 CMTM8 CNPPD1 COL18A1 CTSE CYBRD1 DAP DCAF6 EEF1B2 EPB42 EXOC7 FLCN GAL3ST4 GAMT GLRX5 GPATCH11 GPR171 GPR88 GRINA GRWD1 GUCD1 HAUS5 HMOX2 HYKK ID3 IFT52 IQSEC2 ISYNA1 JADE2 JAZF1 KAT2B KLF1 KLHL34 KRT72 LACC1 LMTK3 MAP4K1 MEI1 MPI MRC2 MRNIP MYMK MZF1 NOP53 NPM3 OBSCN OCIAD2 OCM2 OVGP1 OXLD1 PARP1 PCTP PHLDB3 PHOSPHO1 PIDD1 PITHD1 PORCN PPM1A PSMF1 PTPRCAP RACK1 RALGDS RANBP1 RBM38 RCOR3 RHOH RNF182 RPL10A RPL15 RPL18 RPL3 RPL7A RPS18 RPS19 RPS23 RPS3 RPS6 RTN4R SAMD10 SCGB3A1 SCML4 SESN3 SH2D3A SLC25A23 SLC2A4RG SLC6A9 SNX3 SPON1 STRADB TAL1 TARBP2 TAS2R31 TBC1D10C TBC1D22B TEDC1 TMEM121 TMOD1 TNS1 TRIM58 TTC39C UBE2H ZNF444

Column: Table_1.DOCX-5-mRNA
Caption: 38 miRNAs were selected from the TGA (TGA-RV and TGA-LV)/controls, TGA-RV/TGA-LV, and TGA-RV/controls comparisons (**Supplementary Table 1**)  Click here for additional data file
Genes (68): A4GALT ABHD11 ADAM8 AIDA ALOX5 ARHGAP25 ATP5F1C BCL3 BIRC2 C12orf42 CLSTN1 CMTM8 COL18A1 CRHR1 CTNNAL1 FCGR3A FCHO1 FCRL3 FHL1 GID4 HTATIP2 ICAM4 IL4R IQSEC1 ITFG2 JAZF1 KANSL1 KAT2B KCNG1 LACC1 LCP1 LSP1 LZTR1 MAF1 MARCHF2 MCAT MED8 MKNK2 MSN NCAPD2 NCCRP1 NDRG3 NHLH1 PCTP PHF12 PPP1R14A RASSF2 RBM38 RNF182 RPS4Y1 SESN3 SH2D3C SHARPIN SLC12A6 SLC6A16 SMAD3 SPON1 SPTB SRSF4 TAL1 TBC1D2B THAP7 TOB2 TSEN34 TSHZ1 TTC39C VEZF1 ZC3H4

Column: fcvm-09-1056427.nxml--A_TGA_patients
Caption: patients with TGA (both TGA-RV and TGA-LV) and TGA-RV when compared to matched controls (**Table 3**)  Significantly abundant mRNAs in the blood of TGA patients compared to controls as determined by microarraymRNALRRN3TRABD2ACD8B2PLEKHB1IQCNCD248IL7RTMIGD2C1QTNF6NRCAMASIC1NPM3GSDMBNOSIPPTPRCAPPBX4OFD1SCML4EPHX2RHPN1KLK1TCF7FHITCD8BCCR10C12orf57PCSK4FXYD2HIST1H1DTLE2AMIGO1SYNE4SELENOMSOX8KLHL34NPY4RLIG1FAM174BSLC27A5RPL36HPDLCD7COL6A1VILLMYL6BMTFP1C19orf48GPC2SFI1MRNIPCD27MST1RZFP90TEDC1ATP5IF1SPEGZNF692STMN3ZNF444TMEM160TESPA1ADAMTS13ATAD3B
Genes (107): ABCB10 ACP3 ADIPOR1 ARHGAP6 ATP6V0C BHLHE40 BMP2K BMP6 BNIP3L C2orf76 CA8 CALD1 CHMP4B CLEC5A CLIC2 COPS2 CREG1 CTNNA1 CTNNAL1 DAB2 DACH1 DCAF6 DHX29 DNAJC6 DNM3 EPB41 F13A1 FAM117A FNBP1L FOXO3 FURIN GAPT GCLC GCNT1 GOLM1 GP6 GSPT1 GUCY1B1 HEXIM1 HK1 HNMT HRH4 JAZF1 KAT2B KIF1B KLRB1 LRP12 LTBP1 MKRN1 MPL MPP1 NIPSNAP3A NRP1 ODC1 OPTN OXER1 P2RY12 PCDH9 PDCD10 PDGFC PIP4K2A PIP5K1B PRSS33 PTPRF RAB27B RAP2A RGS1 RHCE RHOBTB1 RIOK3 RIPOR3 RNF10 RNF11 RNF14 RPIA SELENOK SFRP2 SLC25A37 SLC6A4 SLC7A5 SNCA SNX3 SPTA1 SRXN1 STOM STON1 TAL1 TBCEL TENT5C TFDP1 TFPI TMC5 TMOD1 TPM1 TRIM58 TTC7B TUBB1 UBE2E3 VCF1 VCL VEGFC VLDLR WNK1 XK XYLT1 YOD1 ZNF469

Column: fcvm-09-1056427.nxml--Unnamed_4
Genes (62): ADAMTS13 AMIGO1 ASIC1 ATAD3B ATP5IF1 C12orf57 C1QTNF6 CCR10 CD248 CD27 CD7 CD8B CD8B2 COL6A1 EPHX2 FAM174B FHIT FXYD2 GPC2 GSDMB H1-3 HPDL IL7R IQCN KLHL34 KLK1 LIG1 LRRN3 MRNIP MST1R MTFP1 MYL6B NOSIP NPM3 NPY4R NRCAM OFD1 PBX4 PCSK4 PLEKHB1 PTPRCAP RHPN1 RPL36 SCML4 SELENOM SFI1 SLC27A5 SOX8 SPEG STMN3 SYNE4 TCF7 TEDC1 TESPA1 TLE2 TMEM160 TMIGD2 TRABD2A VILL ZFP90 ZNF444 ZNF692
